Gene lists read by software from the paper's tables and supplementary files (Rummagene). Names were converted to human gene symbols, whatever the organism studied; row order is not kept.

Genes (7): PRB2 VGF MT1X KPRP COL9A2 PRB4 BASP1
Column: main.nxml--Abbreviation
Caption: 9-4 (KRA94; 0.96893), Thymosin beta-10 (TYB10; 0.96642), Filaggrin-2 (FILA2; 0.9655), and Filaggrin (FILA; 0.96438) (**Table 1**)  Name, Universal Protein Resource (UniProt ID), and molecular function as identified on UniProt of the, POND®-VSL2 identified, top 10 most disordered proteins in the aqueous humor. Three pairs of proteins in the top 10 belonged to similar families (e.g. pairs TYB4 and TYB10, PRB4 and PRB2, and FILA2 and FILA), therefore, three additional proteins were considered (e.g. KPRP, COL9A2, VGF)BASP1TYB4MT1XPRB4PRB2HORNKRA94TYB10FILA2FILAKPRPCOL9A2VGF

Paper: PMC8808082
